Paper: PMC8202022
Gene lists read by software from the paper's tables and supplementary files (Rummagene). Names were converted to human gene symbols, whatever the organism studied; row order is not kept.

Column: Table_14.xlsx-Sheet1-Unnamed_1
Caption: ZAP proteins. Each of the ZAP proteins is a zinc finger transcription factor ( **Supplementary Table 14**)  Genes identified in the host-parasite response to amoebic gill disease in Atlantic salmon (host) and Neoparamoeba perurans (pathogen). The model is shown in Figure 4. [Excel table]  Click here for additional data file
Genes (48): CASP3, COL14A1, COL1A2, CXCL8, FN1, FZD9, HSPB1, IFNGR1, IL10RB, IL12B, IL12RB1, IL12RB2, IL1R1, IL1R2, IL6R, IL6ST, ITGAM, ITGB2, LAMA2, LAMA3, LAMA4, LAMA5, LAMB1, LAMB2, LAMB3, LAMB4, LAMC1, LAMC2, LAMC3, MUC2, NFKB1, NOS2, PIK3CG, RELA, SFRP1, SFRP2, SFRP5, TGFB1, TGFB2, TGFB3, TIGIT, TLR2, TLR4, TNFRSF14, TNFSF14, WNT2, WNT4, ZC3HAV1
